Source: Rummagene, which extracts columns of genes from supplementary tables. Genes are given as human symbols even where the study used another organism, and not in the table's order.

Genes (13): ATF3, DNAJB1, EGR1, FOS, GADD45B, HES1, IER2, JUN, JUNB, NR4A1, RHOB, UBC, ZFP36
Column: NIHMS1517612-supplement-4.xlsx-Stress-Unnamed_0
Caption: DEG list was subsequently derived and deployed to exclude stressed cells in future analyses (**Table S3**)

Genes (99): ACTA2, ACTG2, ADAMTS1, ADAMTS4, ADIRF, ADRA2A, APOLD1, ATF3, BCAM, BGN, C11orf96, CALD1, CAVIN3, CCDC107, CKB, CNN1, COXFA4, COXFA4L2, CPE, CPM, CREM, CRISPLD2, CRYAB, CSRP1, DES, DSTN, ECRG4, EFHD1, EPAS1, EPS8, FHL1, FLNA, FOXC2, FRZB, FXYD1, GADD45B, GJA4, GPX3, HES4, HSPB1, ID4, IGFBP6, ISYNA1, JUNB, KCNE4, KIAA0040, KLF9, LBH, LGI4, LMOD1, LPP, MAP1B, MAT2A, MFGE8, MT1A, MT1E, MT1M, MT1X, MT2A, MTHFD2, MYC, MYH11, MYL6, MYL9, MYLK, NDUFS2, NOTCH3, NR4A1, PALLD, PCP4, PDGFRB, PDK4, PDLIM3, PLN, PPP1R14A, PTP4A3, RCAN2, RGS16, RGS5, RHOB, RRAD, S100A4, SH3BGRL, SLC25A4, SMTN, SOD3, SORBS2, STEAP4, SYNM, SYNPO2, TAGLN, TCEAL4, TIMP3, TINAGL1, TPM1, TPM2, TPPP3, ZFHX3, ZNF331
Column: NIHMS1517612-supplement-4.xlsx-Smooth_muscle-Unnamed_0
Caption: DEG list was subsequently derived and deployed to exclude stressed cells in future analyses (**Table S3**)

Genes (54): ADGRF1, ADIRF, AKR1C1, AKR1C2, APOBEC3A, AQP3, AREG, ASS1, BBLN, CCL20, CDKN2B, CLCA4, CLDN3, CLDN4, CLDN7, COXFA4L3, CSTB, CXCL17, DAPP1, DDIT4, DHRS9, DUOXA2, DUSP5, ELF3, EMP1, GDF15, GPRC5A, GPX2, HEBP2, HPGD, IGFBP3, IL1RN, KRT13, LYPD3, MAL2, MGST1, MUC4, OAF, OAS1, OLFM4, PIM1, PLAUR, PPARG, PSCA, RAB11FIP1, S100A9, S100P, SDC1, SDCBP2, SERPINB1, SNCG, TMPRSS4, TMSB4X, TRIM31
Column: NIHMS1517612-supplement-4.xlsx-Hillock_epithelia-Unnamed_0
Caption: DEG list was subsequently derived and deployed to exclude stressed cells in future analyses (**Table S3**)

Genes (68): ADGRF1, ADIRF, AGR2, AGR3, ANKRD36C, ASS1, AZGP1, B2M, BIK, CD24, CD74, CEACAM5, CEACAM6, CLDN3, COXFA4L3, CP, CRABP2, CXCL17, CXCL6, CYP1B1, CYP3A5, DUOXA2, DUSP5, ELF3, FAM3D, FCGBP, FOXO3, FTH1, GDF15, GLUL, GPRC5A, GPX2, HLA-DRA, HLA-DRB1, HLA-DRB5, HPGD, LCN2, MAL2, MGST1, MMP7, OLFM4, PDZK1IP1, PI3, PIGR, PPDPF, PSCA, RAB11FIP1, RARRES1, REEP3, RHOV, S100A6, S100P, SAA1, SCCPDH, SCGB3A1, SLPI, SMIM31, SPINK1, SRD5A3, TFF1, TMEM165, TMEM45B, TMSB4X, TSPAN3, TXNIP, VSIG2, WFDC2, ZG16B
Column: NIHMS1517612-supplement-4.xlsx-Club_epithelia-Unnamed_0
Caption: DEG list was subsequently derived and deployed to exclude stressed cells in future analyses (**Table S3**)

Genes (29): CAV1, CAV2, CCN1, CLU, CRYAB, DEFB1, DKK1, DST, EDN1, F3, FHL2, HBEGF, HSPA1A, HSPA1B, KRT14, KRT15, KRT17, KRT5, MYC, MYL9, PALLD, PHLDA1, RGCC, S100A2, SERPINF1, STK17A, TAGLN, TIMP3, ZFP36L2
Column: NIHMS1517612-supplement-4.xlsx-Basal_epithelia-Unnamed_0
Caption: DEG list was subsequently derived and deployed to exclude stressed cells in future analyses (**Table S3**)

Genes (67): ABHD2, ACP3, ADIRF, AGR2, ALDH1A3, AZGP1, B2M, BACE2, CD24, CIB1, CLDN3, CPE, DBI, DHRS7, DSC2, ELF3, ELOVL5, FDPS, FXYD3, GADD45B, GOLM1, H2AJ, HMGCS1, IL6ST, INSIG1, JUN, KLK2, KLK3, KLK4, LMO7, MSMB, MT1E, MT1F, MT1G, MT2A, NDRG1, NKX3-1, NPDC1, PLA2G2A, PLPP1, PMEPA1, PPP3CA, PSCA, RAB27B, RASEF, RDH11, RNF144B, RPS27L, SAT1, SEC11C, SERF2, SLC12A2, SLC39A6, SLC44A4, SMIM14, SORD, SPINK1, STEAP2, TFF1, TMC5, TMPRSS2, TPD52, TSC22D1, TSPAN8, TXNIP, UQCRQ, ZG16B
Column: NIHMS1517612-supplement-4.xlsx-Luminal_epithelia-Unnamed_0
Caption: DEG list was subsequently derived and deployed to exclude stressed cells in future analyses (**Table S3**)

Genes (436): ABCC8, ABHD16A, ABHD3, ABO, ACAD11, ACVR1C, ADARB2, ADCY10, ADCY2, AGR3, AIDA, AMACR, ANK1, ANK2, AOC1, AOX1, AP3B2, APLP1, ARAP1, ARHGAP24, ARHGDIG, ARHGEF33, ARHGEF9, ARRDC3, ARSA, ASCL1, ASCL5, ASGR2, ASPNAT, ATG9B, ATP6V0E2, ATP6V1G1, ATP6V1G2, AZGP1, B3GALT2, B3GAT1, BASP1, BEST3, BEX1, BRINP3, BSN, C11orf16, C12orf56, C12orf71, C1QL1, C1orf210, C2CD4A, C2CD4B, C2orf72, C5orf46, CA7, CA8, CACNA1A, CACNA1H, CADPS, CALCA, CAMK2N1, CBLB, CBX7, CCDC110, CCDC154, CCDC170, CCDC181, CCDC187, CCP110, CD24, CDK5R2, CELF3, CEND1, CEP15, CFC1, CFTR, CGA, CHGA, CHGB, CHN1, CHN2, CIAO2A, CIMIP2C, CLDN3, CLGN, CNMD, CNTNAP2, COL9A2, COXFA4L2, CPE, CRACDL, CRMP1, CRY2, CSDC2, CST1, CXCR5, CXXC4, DAB1, DDC, DEPP1, DEUP1, DHDH, DNAJC12, DNASE1L3, DOCK11, DOK6, DOP1A, DPP4, DPYSL3, DTNA, DUSP26, DYNC1I1, EAF2, EEIG1, EFCAB12, EFR3B, ELAPOR1, ELAVL3, ELAVL4, ENO2, EPHA4, EPHB1, ERBB4, ERC2, ERCC4, ERICH3, ESPL1, ESPN, FAM131B, FAM131C, FGF14, FGL1, FIBCD1, FOCAD, FOXA2, FXYD6, GABRR1, GALR1, GALR2, GARIN5A, GDPD5, GJA3, GOLGA7B, GPER1, GPHRA, GPR173, GPR55, GPRIN1, GREB1, GRIK4, GRIN3A, GRP, GSTA4, GUCA2B, GUF1, HCN2, HEPACAM2, HES6, HID1, HLTF, HOXB2, HOXB3, HOXB6, HOXB8, HSF2, HSH2D, HTR3C, ICA1L, IFI6, IGFBP5, IL20RA, ILDR1, INA, INSM1, IQSEC3, ISX, ITGAM, IZUMO4, JAKMIP1, JAKMIP2, KCNAB1, KCNB2, KCNG3, KCNH2, KCNH3, KCNH6, KCNJ12, KCNJ6, KCNK12, KDELR3, KIF1A, KIF5C, KISS1R, KLHL25, KLHL32, KLK12, KRT20, KRT40, KSR2, LCN15, LCORL, LDLRAD1, LDLRAD4, LINGO2, LOX, LRP2BP, LRRC24, LRRN3, LY6H, LYL1, MAGED1, MAGEE1, MAL, MAOB, MAP1A, MAP1B, MAP7D2, MAP9, MAPK12, MAZ, MB, MBOAT2, MCF2L2, MFN1, MGARP, MICAL1, MLLT11, MN1, MORN5, MRAP2, MROH2A, MS4A8, MYB, MYEF2, MYO18A, NAA40, NAAA, NDST4, NEBL, NELL1, NELL2, NGF, NICOL1, NKAIN2, NKAIN3, NLGN4X, NLRP1, NOL4, NOS1AP, NPDC1, NPPA, NPTX2, NR0B2, NRCAM, NRL, NRSN1, NRTN, NRXN1, NXPH3, OPRK1, OR51E1, OR51E2, P2RX6, PCDH17, PCDHB15, PCDHGA3, PCLO, PCSK1, PCSK1N, PCSK2, PDE6A, PEG10, PEX5L, PGAM2, PHGR1, PIP4P2, PIPOX, PKD2L1, PKIB, PLA2G2C, PLAC8, PLEKHB1, PLEKHH1, PLPP6, PLXNC1, PNMA1, PNMA8A, POMK, POPDC2, POPDC3, PPFIA2, PPM1H, PRELID3A, PRKACB, PROX1, PRR36, PRUNE2, PSD, PTPN22, PTPRN, PTPRN2, QDPR, QPCT, QRFP, RAB26, RAB39B, RAB3B, RANBP3L, RASA3, RBFOX1, RECQL4, RET, RETREG1, RGL3, RGS11, RGS4, RGS7, RHBDD2, RIIAD1, RIMBP2, RIMKLA, RIPPLY2, RLN2, RNF182, RNF41, RPH3AL, RSAD2, SALL2, SATB2, SCG2, SCG3, SCG5, SCGN, SCN3A, SCN9A, SEC11C, SEC14L1, SEMA3D, SEPSECS, SERPINA11, SHANK3, SHISA8, SHISAL1, SKAP1, SLC18A1, SLC25A34, SLC26A4, SLC29A4, SLC35D3, SLC35E2B, SLC36A1, SLC38A11, SLC46A3, SLC7A14, SLC8A1, SLITRK6, SMCO4, SMIM24, SMOC2, SNAP25, SNCAIP, SORCS1, SOX2, SOX5, SPAG5, SPINK14, SPMAP1, SPOCK1, SPX, SRPK3, SRRM4, ST18, ST8SIA5, STMN2, SV2A, SYN1, SYN2, SYN3, SYP, SYT1, SYT11, SYT13, SYT14, SYT4, SYT5, TAAR1, TACC2, TAGLN3, TAMALIN, TEKT4, TFF3, TGM3, THSD7A, TIMM22, TIMP2, TIRAP, TLCD3B, TMEM176A, TMEM176B, TMEM178A, TMEM260, TMEM59L, TMEM61, TNFSF14, TOX, TPD52, TPH1, TPPP3, TREM1, TRIM9, TTLL10, TTLL7, TUBA4B, TUBB2B, UCHL1, UCN, UCN3, UCP2, UNC79, USH1C, USP54, VEGFB, VPS33A, WHRN, WNK4, XKR6, YPEL4, ZACN, ZBP1, ZBTB18, ZBTB37, ZKSCAN3, ZNF385B, ZNF446, ZNF548, ZNF571, ZNF585A, ZNF98, ZSWIM3, ZSWIM5
Column: NIHMS1517612-supplement-4.xlsx-Neuroendocrine_epithelia-Unnamed_0
Caption: DEG list was subsequently derived and deployed to exclude stressed cells in future analyses (**Table S3**)

Genes (135): ACSL1, AIF1, ALOX5AP, ANXA1, AREG, ARHGDIB, ARL4C, ARPC3, ARRB2, ASAH1, BASP1, BCL2A1, C1QA, C1QB, C1QC, C1orf162, C5AR1, CACYBP, CALHM6, CAPG, CCL3, CCL3L3, CCL4, CCL4L2, CCR7, CD163, CD37, CD48, CD53, CD68, CD74, CD83, CHCHD10, CMTM6, CORO1A, COTL1, COXFA4L3, CTSB, CTSD, CTSH, CTSS, CTSZ, CXCL16, CXCR4, CYBA, CYRIB, CYTIP, DNAJA4, DNAJB1, DNAJB6, DOK2, DUSP2, EREG, EVI2A, EVI2B, EZR, FABP5, FCER1G, FCGR2A, FGL2, FYB1, GPR183, GPSM3, GPX1, GRN, HCLS1, HCST, HLA-DMA, HLA-DMB, HLA-DPA1, HLA-DPB1, HLA-DQA1, HLA-DQB1, HLA-DRA, HLA-DRB1, HLA-DRB5, HSP90AA1, HSPA1A, HSPA6, HSPD1, HSPE1, HSPH1, ID2, IER5, IL1B, IL1R2, ITGAX, ITGB2, KLF6, KYNU, LAPTM5, LCP1, LIPA, LSP1, LST1, LYZ, MAFB, MS4A4A, MS4A6A, MS4A7, MXD1, NINJ1, NPC2, OGFRL1, OLR1, PDE4DIP, PLAUR, PLEK, PSAP, PTPRC, REL, RGS1, RGS10, RGS2, RIPK2, RNASE6, RNASET2, RNF130, RNF144B, S100A9, SAMSN1, SAT1, SERPINB9, SMAP2, SPI1, SRGN, TAOK3, TSC22D3, TXNIP, TYMP, TYROBP, UCP2, VAMP8, VSIG4, ZFAND2A
Column: NIHMS1517612-supplement-4.xlsx-Leukocytes-Unnamed_0
Caption: DEG list was subsequently derived and deployed to exclude stressed cells in future analyses (**Table S3**)

Genes (123): ADM, AEBP1, AKAP12, AKR1C1, ANXA5, APOD, APOE, ARSG, BNIP3L, BTG3, C1R, C1S, C7, CCDC80, CCK, CCN1, CCND1, CEBPB, CFD, CFH, CLMP, COL6A1, COL6A2, COL6A3, CREB5, CRYAB, CST3, CTSK, CXCL1, CXCL8, DCN, DKK1, DKK3, DNAJB9, DPT, EFEMP1, EMP3, FBLN1, FBLN2, FGF2, FGF7, FGFR1, FST, FSTL1, FXYD6, G0S2, GEM, GPM6B, GPRC5A, GSN, GSTM3, GSTO1, HERPUD1, HSD11B1, HSPA5, IER3, IGF1, IGFBP2, IGFBP5, IGFBP6, IL32, IL33, IL6, INHBA, KCNK1, LAPTM4A, LGALS3BP, LIF, LMO4, LPAR1, LTBP4, LUM, MATN2, MFAP4, MGP, MGST1, MMP2, MPZL1, MT2A, NBL1, OAF, OSBPL8, PCOLCE, PCOLCE2, PDGFRA, PDPN, PID1, PLAT, PLIN2, PLPP3, PRELP, PRRX1, PTGDS, PTGS2, PTN, RARRES1, RARRES2, REEP5, RHOBTB3, RHOQ, RND3, SDC2, SERPINE2, SERPINF1, SERPING1, SFRP1, SFRP2, SLC39A14, SNCA, SOD3, SPOCK3, SPON2, TFPI, TFPI2, THAP2, THBS1, THBS2, TIMP1, TNFAIP6, TNFRSF12A, TWIST2, UAP1, UFM1
Column: NIHMS1517612-supplement-4.xlsx-Fibroblast-Unnamed_0
Caption: DEG list was subsequently derived and deployed to exclude stressed cells in future analyses (**Table S3**)

Genes (109): ACKR1, ADAMTS9, ADGRL4, ANGPT2, AP1S2, APP, AQP1, ARPC1B, ARPC5L, ASPH, ATP1A1, BACE2, C2CD4B, CALCRL, CARHSP1, CD200, CD59, CD74, CD93, CDC37, CDC42EP3, CFLAR, CLDN5, CNKSR3, CRIP2, CSF3, CXCL2, DUSP23, DUSP6, EGFL7, EMCN, ENG, ESAM, ETS2, FAM241A, FKBP1A, FLT1, FXYD5, GJA1, GNG11, HLA-B, HLA-DRB1, HLA-DRB5, HLA-E, HMOX1, HSPG2, ICAM1, IFI27, IL3RA, INSR, ITM2A, LCN6, LMO2, LUZP1, MCTP1, MGST2, MMP1, MRPL33, MSN, MYL12A, NDRG1, NHERF2, NOP10, NPDC1, NQO1, PDLIM1, PECAM1, PGF, PLVAP, PNP, PPFIBP1, PRSS23, RAB13, RAI14, RAMP2, RAMP3, RCAN1, RDX, RHOC, RNASE1, RND1, S100A10, SEC14L1, SELE, SH3BGRL3, SLC7A11, SOCS3, SOX17, SPRY1, SQSTM1, STC1, SWAP70, TCF4, THBD, TM4SF1, TM4SF18, TMEM255B, TMSB10, TPM3, TSC22D1, TSPAN7, TXN, TXNRD1, UBE2J1, UPP1, VWF, WWTR1, ZEB1, ZNF385D
Column: NIHMS1517612-supplement-4.xlsx-Endothelia-Unnamed_0
Caption: DEG list was subsequently derived and deployed to exclude stressed cells in future analyses (**Table S3**)

Genes (31): ATP1B3, CAV1, CAV2, CAVIN1, CCDC85B, CLDN1, DEFB1, DST, EEF1B2, ENO1, HBEGF, KRT14, KRT15, KRT17, KRT23, KRT5, KRT7, LAYN, NPM1, NUCLEOLIN, PA2G4, PDCD5, PRMT1, RAN, RANBP1, RGCC, S100A2, SNRPD1, SRM, SRSF3, TUBB4B
Column: NIHMS1517612-supplement-4.xlsx-75K_reads_cell-Basal
Caption: DEG list was subsequently derived and deployed to exclude stressed cells in future analyses (**Table S3**)

Genes (75): ACP3, ALDH1A3, ATP1A1, BEX3, BIRC3, CIB1, CLDN3, CLDN4, DBI, DHRS7, DSC2, ELL2, ELOVL5, EMP1, ERRFI1, FNIP2, GLRX, GP2, HMGCS1, ID1, IDH2, IL1R1, IL6ST, KLK2, KLK3, KLK4, LCP1, LMO7, MEAF6, MIDN, MPC2, MSMB, MT1F, MT1G, MUC3A, NAMPT, NCOA7, PLA2G2A, PLPP1, PNRC1, PPP3CA, PTMS, RAB27B, RDH10, RDH11, RND1, RNF213, RPS27L, SARAF, SEC11C, SELENOM, SEMA4B, SGMS2, SH3BP4, SLC25A37, SLC26A4, SLC39A6, SLC44A4, SMIM14, SNRPN, SOCS2, SOD2, SQOR, ST6GAL1, STAT3, TMC5, TMPRSS2, TPD52, TSC22D1, TSPAN15, TSPAN8, UQCRQ, VMP1, WTAP, ZFP36
Column: NIHMS1517612-supplement-4.xlsx-75K_reads_cell-Luminal
Caption: DEG list was subsequently derived and deployed to exclude stressed cells in future analyses (**Table S3**)

Genes (358): ACYP1, ADGRV1, ALG10B, ALKAL2, AMPH, ANK1, ANK2, ANKRD35, AOC1, ARHGAP18, ARHGAP24, ARHGEF9, ARX, ASCL1, ASTE1, B3GALT2, B4GALNT4, B9D2, BABAM2, BAIAP3, BBS10, BBS2, BEX1, BMERB1, BRD3OS, C12orf56, C1QTNF1, C2CD4B, CA9, CACNA1A, CACNA1H, CADM1, CADPS, CALCA, CAMK2B, CAVIN3, CBX7, CCDC126, CCDC181, CCDC184, CCDC34, CDK5R2, CELF4, CEMIP, CEP112, CEP126, CEP162, CFAP300, CFAP91, CHGA, CHGB, CHN1, CLCN4, CLDND2, CNTLN, COQ10A, CRMP1, CST1, CUTC, CXXC4, CYB561D1, DACH1, DBNDD1, DDC, DEGS2, DEMA1, DEPDC4, DGCR2, DGKQ, DNAJC12, DNAJC27, DNAJC6, DNALI1, DNER, DOP1A, DPYSL3, DRC3, DTNA, DYNC1I1, EAF2, EDEM2, EFR3B, EID1, EID2B, ELAVL4, EMILIN2, ENO2, ENTPD8, ENTREP1, EPHB4, ERBB4, ERC2, ERICH3, ESPN, FAM131B, FAM131C, FAM167A, FAM171B, FANCF, FBXL16, FEV, FGF12, FGF14, FIBCD1, FKBP6, FMNL3, FOXA2, FOXM1, FSD2, FSTL4, FUT1, GABRB3, GALR1, GALR2, GGH, GGT7, GLG1, GLT8D1, GNPDA2, GOLGA7B, GPR27, GREB1, GRIN3A, GRP, GTF3C1, GTF3C3, GZF1, HCLS1, HEPACAM2, HES6, HEY1, HHEX, HLTF, HOXA11, HOXA13, HOXB3, HOXB6, HOXB8, HOXB9, HOXD10, HYKK, IFT172, ILDR1, INA, IRAK1BP1, IZUMO4, KBTBD3, KBTBD7, KCNH3, KCNH6, KCNJ2, KCNJ6, KIF1A, KIF3C, KLHDC9, KLHL25, KLHL42, KLK12, KPNA5, KRT20, KSR2, LANCL1, LDLRAD4, LETM2, LFNG, LINGO2, LMX1B, LRFN3, LRRC61, LRRN3, LY6H, LYL1, MAL, MAOB, MAP1A, MAP2K6, MAP7D2, MAP9, MAPK8IP2, MAPRE2, MCF2L, MED25, MEGF6, MEGF9, MERTK, MGAT5, MICAL1, MORN4, MRTFB, MS4A8, MYEF2, MYO1F, NAA40, NANOS3, NBPF1, NCOA5, NEBL, NELL1, NELL2, NEURL1, NICOL1, NIPSNAP3A, NKAIN3, NLGN4X, NLRP1, NOMO2, NOVA1, NPPA, NRCAM, NRXN1, PAQR8, PAX5, PCLO, PCP4, PCSK1N, PCSK2, PDE5A, PDGFD, PECR, PEG10, PHGR1, PHYHIPL, PIH1D2, PIP4P2, PIP5K1B, PKIB, PKIG, PLAC8, PLEKHB1, PROX1, PRR36, PRUNE2, PSD, PSIP1, PTPDC1, PTPN22, PTPRD, PTPRN, QDPR, QPCT, QRFP, RAB26, RAB30, RAB6B, RBFOX1, RBP1, RCBTB1, RCOR3, RET, RETREG1, RGS4, RIIAD1, RIMBP2, RIMKLA, RIMS2, RIPPLY2, RTL8B, SAXO2, SAXO6, SCG2, SCG3, SCG5, SCGN, SCRG1, SDHAF2, SEC22C, SENP7, SEPSECS, SERPINI1, SFXN3, SGCE, SH3BGR, SHANK3, SHISA9, SIGLEC10, SLC1A4, SLC35D3, SLC38A11, SLC4A3, SLC7A14, SLITRK6, SMYD3, SNAP25, SORCS1, SOX2, SPAG6, SRPK3, SSX2IP, ST18, STMN1, STMN2, SYN1, SYP, SYT1, SYT13, SYT7, TAAR1, TAB1, TAGLN3, TCEA2, TCF19, TECPR1, TEF, TGM3, THEMIS2, THSD1, TIGD1, TIRAP, TMEM170B, TMEM176A, TMEM176B, TMEM178A, TMEM178B, TMEM25, TMEM250, TMEM53, TMEM61, TOX, TPH1, TPPP, TRERF1, TRIM36, TRIM46, TRMT1L, TRPC1, TSHZ2, TUBB2B, TUBG2, TXNDC15, UBR7, UCHL1, UCP2, UFSP1, USP6, VEGFB, VGF, VPS8, VWDE, WDR19, WDR49, WDR7, WDR76, ZACN, ZBED8L, ZDHHC17, ZFP14, ZNF174, ZNF181, ZNF250, ZNF283, ZNF318, ZNF415, ZNF473, ZNF519, ZNF583, ZNF585A, ZNF599, ZSCAN31
Column: NIHMS1517612-supplement-4.xlsx-75K_reads_cell-Neuroendocrine
Caption: DEG list was subsequently derived and deployed to exclude stressed cells in future analyses (**Table S3**)

Genes (45): ADGRF1, AGR2, AGR3, ANKRD36C, ATP1B1, BPIFB1, CEACAM5, CEACAM6, CP, CXCL6, DUOXA2, DUSP5, FAM3D, FCGBP, FOXO3, GDF15, GLUL, H2AC6, LCN2, LTF, MMP7, MUC5AC, OLFM4, PDZK1IP1, PI3, PIGR, PPDPF, PSCA, RHOV, S100A6, SAA1, SAA2, SCCPDH, SCGB3A1, SERPINB3, SLPI, SPINK1, SRD5A3, TMEM165, TSPAN13, TXNIP, VSIG2, WFDC2, ZFP36L1, ZG16B
Column: NIHMS1517612-supplement-4.xlsx-75K_reads_cell-Club
Caption: DEG list was subsequently derived and deployed to exclude stressed cells in future analyses (**Table S3**)

Genes (16): AKR1C2, APOBEC3A, DHRS9, FABP5, GPX2, HILPDA, HSPA1A, HSPA1B, IGFBP3, KRT13, KRT6A, LPCAT4, SDCBP2, SERPINB1, SNCG, UBR4
Column: NIHMS1517612-supplement-4.xlsx-75K_reads_cell-Hillock
Caption: DEG list was subsequently derived and deployed to exclude stressed cells in future analyses (**Table S3**)

Genes (68): ACTA2, ADAMTS1, ADAMTS4, ADRA2A, APEX1, APOLD1, ATF3, BGN, CCL19, COL4A1, COXFA4L2, CREM, CRISPLD2, CTSC, ECRG4, EDNRB, EPAS1, EPS8, FOXC2, FSTL3, GADD45B, GJA4, GPX3, HES1, HES4, HIPK2, ID2, ID3, ID4, IFITM2, IGFBP4, INHBA, ISG15, KCNE4, KCNJ8, KLF9, LMCD1, LPP, MFGE8, MT1A, MTHFD2, MYH11, NDUFS2, NGF, NOTCH3, NR2F2, NR4A1, PDE1A, PDGFRB, PDK4, PHLDA1, PI15, PPP1R14A, PROCR, RGS5, RNF152, SLC25A4, SLC7A2, SNAI2, STEAP4, SYNM, SYNPO2, TIMP3, TINAGL1, TPM1, ZBTB38, ZEB2, ZFHX3
Column: NIHMS1517612-supplement-4.xlsx-75K_reads_cell-Smooth_muscle
Caption: DEG list was subsequently derived and deployed to exclude stressed cells in future analyses (**Table S3**)

Genes (137): A2M, ADM, AEBP1, ANXA5, APOD, APOE, ARSG, ATP2B1, BDKRB2, BNIP3L, BTG3, C1R, C1S, C7, CCDC80, CCND1, CD82, CEBPB, CEBPD, CFD, CFH, CLMP, CLU, COL6A1, COL6A2, COL6A3, CREB5, CST3, CTSK, CTSL, CYGB, DCN, DKK3, DNAJB9, DPT, DUSP1, EFEMP1, EIF1B, ERN1, FBLN1, FBLN2, FGF2, FGF7, FGFR1, FOXF1, FST, FUNDC2, FXYD6, G0S2, GEM, GLIPR1, GPM6B, GPNMB, GPRC5A, GSN, GSTM3, GSTO1, GYPC, HSD11B1, HSPA5, IER3, IGFBP2, IGFBP6, IL32, IL33, IL6, ITM2B, KCNK1, LAPTM4A, LARP6, LGALS3BP, LIF, LIMS1, LMO4, LPAR1, LTBP4, LUM, MATN2, MFAP4, MGP, MGST1, MMP2, MPZL1, NBL1, NR4A2, OSBPL8, PAPPA, PCOLCE, PCOLCE2, PDGFRA, PDPN, PGRMC1, PID1, PLAT, PLAUR, PLIN2, PLPP3, PLTP, PRRX1, PTGDS, PTGES, PTGR1, PTGS2, PTN, PTP4A1, RARRES2, REEP5, RHOBTB3, RHOQ, RND3, RSPO3, SDC2, SERPINE2, SERPINF1, SERPING1, SFRP1, SFRP2, SLC39A14, SNCA, SOD3, SPOCK3, SPON2, SRPX, TBX3, TFPI, TFPI2, THAP2, THBS2, TNFAIP6, TNFRSF12A, TWIST2, UAP1, UFM1, VASN, WIPI1, WNT2, XBP1
Column: NIHMS1517612-supplement-4.xlsx-75K_reads_cell-Fibroblast
Caption: DEG list was subsequently derived and deployed to exclude stressed cells in future analyses (**Table S3**)

Genes (87): ACKR1, ACTB, ACTG1, ADAMTS9, ADGRL4, AFAP1L1, ANGPT2, ARPC1B, ARPC5L, ASPH, ATOX1, BACE2, C1orf21, CALCRL, CARHSP1, CD200, CD59, CD93, CDC37, CDC42EP3, CFLAR, CLDN5, CLIC1, CNKSR3, COL15A1, COX17, CXCL2, CYP1A1, DUSP6, EMCN, ESAM, FKBP1A, FLT1, FXYD5, GNAI2, GRPEL2, HMOX1, HSPG2, IFI27, JAG1, KITLG, KLF2, LCN6, LMO2, MED24, MGST2, MMP1, MRPL33, MSN, NEURL1B, NOP10, NQO1, PECAM1, PGF, PLVAP, PNP, PRXL2A, PTMA, RAB13, RAI14, RAPGEF5, RDX, RHOC, RHOJ, RNASE1, RPS18, S100A10, SELE, SH3BGRL3, SLC12A7, SLC7A11, SOX17, SPRY1, SQSTM1, ST3GAL6, SWAP70, TCF4, TM4SF18, TMSB10, TPM3, TRIB3, TXN, TXNRD1, VWF, WWTR1, ZEB1, ZNF385D
Column: NIHMS1517612-supplement-4.xlsx-75K_reads_cell-Endothelia
Caption: DEG list was subsequently derived and deployed to exclude stressed cells in future analyses (**Table S3**)

Genes (129): ABCA1, ACSL1, ADA, AIF1, ALOX5AP, ARL4C, ARL8B, ARRB2, ASAH1, ATP6V1F, ATP6V1H, BCL2A1, BTG1, C1QA, C1QB, C1QC, C5AR1, CALHM6, CAPG, CARD16, CARD19, CCDC88A, CCL3, CCL3L3, CCR7, CD14, CD37, CD48, CD68, CD83, CDC42SE2, CHCHD10, CREG1, CSF2RA, CST7, CTSB, CTSD, CTSH, CTSS, CTSZ, CXCL16, CXCR4, CYBA, CYRIA, CYRIB, CYTIP, EREG, EVI2B, FCER1G, FCGR2A, FGL2, FNBP1, GNA15, GPR137B, GPR183, GPSM3, GPX1, GPX4, HCK, HCST, HK2, HLA-DMA, HLA-DPA1, HLA-DPB1, HLA-DQA1, IFI30, IL10, IL18, IL1B, IL1R2, IL1RN, IL2RA, ITGB2, JARID2, KYNU, LAPTM5, LILRB4, LPXN, LST1, LY96, LYN, MAFB, MMP9, MPP1, MS4A6A, MS4A7, NPC2, OGFRL1, OLR1, OPN3, PDE4DIP, PFKFB3, PILRA, PLA2G7, PLEK, PPIF, PTPRC, PTPRE, RAB20, RALA, REL, RGS1, RIPK2, RNASE6, RNASET2, S100A9, SAMSN1, SDSL, SERPINA1, SERPINB9, SLC11A1, SLC16A10, SLC16A3, SLC6A6, SNX10, SPI1, SRGN, ST8SIA4, STXBP2, TAOK3, TGFBI, TLR2, TMSB4X, TYMP, TYROBP, UBAC2, VAMP8, VMO1, VSIG4
Column: NIHMS1517612-supplement-4.xlsx-75K_reads_cell-Leukocytes
Caption: DEG list was subsequently derived and deployed to exclude stressed cells in future analyses (**Table S3**)

Paper: PMC6411034 (part 1 of 2)
